Gene lists read by software from the paper's tables and supplementary files (Rummagene). Names were converted to human gene symbols, whatever the organism studied; row order is not kept.

Genes (1151): A2M, A3GALT2, AADAT, AAMDC, AASDH, ABCB9, ABCF1, ABHD12, ABT1, ACADM, ACCS, ACER3, ACOT1, ACSL6, ACSM6, ACTN3, ACTR1B, ACVR2A, ACYP2, ADAM19, ADAM32, ADAT1, ADCK2, ADGRF4, ADHFE1, ADK, ADRA2B, AFG2B, AGAP6, AK9, AKTIP, ALDH8A1, ALG10B, ALG11, ALG12, AMIGO1, AMT, ANAPC13, ANAPC4, ANGEL2, ANKRD13D, ANKRD29, ANKRD36, ANKRD36B, ANKRD9, ANO5, AP3B1, AP3B2, AP3M1, APAF1, APH1B, APMAP, ARF4, ARFGEF2, ARHGAP1, ARHGAP32, ARHGEF35, ARIH2, ARL1, ARL14EP, ARL16, ARL17A, ARL17B, ARL6IP4, ARNT, ARPC5, ARPP19, AS3MT, ASAP1, ASNSD1, ASTE1, ATF1, ATF6B, ATG10, ATG13, ATG7, ATN1, ATP11B, ATP13A4, ATP1B1, ATP23, ATP5MC2, ATP5MC3, ATP6V0A2, ATP6V1D, ATP6V1E2, ATP7B, ATRAID, ATRNL1, ATXN10, AVL9, AXDND1, B3GNT7, BAG6, BARD1, BBS2, BCO2, BCR, BDH2, BEND6, BIRC7, BLOC1S2, BLTP3A, BMPR1A, BOLA2, BORCS7, BTBD16, BTN2A2, BTN3A1, BTN3A2, BTRC, C12orf57, C15orf40, C19orf44, C1QTNF4, C1orf21, C1orf50, C3AR1, C3orf18, C4A, C4orf33, CALHM6, CALML6, CAMLG, CAND1, CANX, CAPN3, CAPS2, CASP9, CAST, CATSPER2, CBL, CBR1, CBS, CBX1, CBY1, CC2D1B, CCDC122, CCDC125, CCDC15, CCDC158, CCDC163, CCDC169, CCDC18, CCDC180, CCDC181, CCDC196, CCDC32, CCDC57, CCDC66, CCDC7, CCDC77, CCHCR1, CCL4L2, CCNDBP1, CCNO, CCS, CCT6B, CCT8, CD151, CDCA3, CDIP1, CDK10, CDK2AP1, CDK5RAP3, CEBPZOS, CENPK, CENPP, CENPQ, CENPV, CEP192, CEP63, CEP68, CFAP251, CFAP44, CFAP70, CFDP1, CFHR3, CGGBP1, CHCHD2, CHD1L, CHEK1, CHN1, CHN2, CHPT1, CHRFAM7A, CHRNE, CHST11, CIAO1, CISD2, CKAP2, CLCN3, CLEC18A, CLEC18C, CLEC2D, CLECL1, CLNS1A, CLOCK, CLSTN3, CLTCL1, CMPK1, CNGA1, CNGA3, CNIH4, CNOT6L, CNTLN, CNTNAP1, COA1, COG4, COMMD7, COPG2, COQ5, COQ6, COX11, COX16, COX7A1, COX7A2L, CPA5, CPEB1, CPNE1, CPNE3, CPNE8, CREB3L4, CRLF3, CROT, CSE1L, CTAGE8, CTNNAL1, CTSB, CTSF, CTSS, CWF19L1, CWF19L2, CYB5D2, CYFIP2, CYP21A2, CYP27A1, CYP27C1, CYP2C8, CYP2D6, CYP2D7, CYP4F2, CYREN, CYSTM1, DBF4B, DBNDD1, DBX2, DCAKD, DCTN5, DDHD2, DDX42, DEMA1, DENND11, DENND4B, DHFR, DHRS7, DHX36, DIP2A, DIS3L, DKKL1, DLG5, DMXL2, DNA2, DNAH10, DNAH3, DNAH6, DNAJB12, DNAJC18, DNAJC22, DNMT3B, DNTTIP1, DOP1A, DR1, DRAM1, DRAM2, DRC12, DRICH1, DSTYK, DUSP15, DYNC1I2, DYNLT5, EARS2, ECHDC1, EEF1AKMT2, EEF1AKMT3, EFCAB13, EFCAB5, EFTUD2, ELP1, EMC1, EMC2, ENDOU, ENTPD6, EPB41L5, EPS15, ERAP2, ERCC3, ERCC6L2, ERI2, ERV3-1, ETFDH, EVI5, EXOC3, EXOC4, EXOSC10, EXOSC6, EXT2, FABP2, FAHD2B, FAM135A, FAM153A, FAM171B, FAM178B, FAM216A, FAM221A, FAM227A, FAM228A, FAM228B, FAM90A1, FASN, FASTKD4, FBF1, FBLL1, FBN2, FBXL17, FBXL20, FBXO36, FCHO2, FHOD1, FIG4, FIRRM, FKBP1B, FKBP2, FLACC1, FLCN, FLOT1, FNDC9, FOLH1, FOXN2, FOXRED1, FPGT, FRMD5, FRRS1L, FTSJ3, GAK, GALNT3, GARIN1A, GATAD1, GATB, GATC, GCC2, GCN1, GDF5, GEN1, GFPT1, GGH, GGNBP2, GINM1, GJC1, GJC3, GLG1, GLIPR1, GLIPR1L2, GLS, GLTP, GMPPB, GNA12, GNB3, GNG10, GNL2, GNMT, GNPDA2, GNPTAB, GNRHR, GOLGA1, GOLGA6L10, GOLGA6L4, GOLGA6L9, GOLGA8H, GORAB, GOT2, GPAT2, GPR17, GPX1, GPX7, GRK4, GSDMA, GSDMB, GSK3B, GSKIP, GSTZ1, GTF2I, GTF2IRD2, GTPBP10, GUF1, GYPE, H3-3A, HAPLN4, HBS1L, HCLS1, HDDC2, HFE, HFM1, HIBCH, HID1, HIF1AN, HLA-C, HLA-DMA, HLA-DOB, HLA-DQA1, HLA-DQA2, HLA-DQB1, HLA-DQB2, HLA-DRB5, HLA-G, HLCS, HLTF, HMG20A, HMGXB3, HNRNPA1L2, HNRNPLL, HORMAD1, HRNR, HS2ST1, HSD17B1, HSD17B12, HSD17B13, HSD3B7, HSF2, HSPBAP1, HYAL3, IBA57, IFT122, IFT38, IFT46, IFT74, IFT88, IGHMBP2, IHO1, IK, IKBIP, ILRUN, IMMP2L, IMMT, IMPG2, INO80B, INTS4, INTS8, INVS, IPO8, IQCB1, IQGAP1, IRAK1BP1, ITGB3BP, ITGB6, ITIH4, ITPA, ITPR3, ITPRIPL1, JMJD7, KANSL1, KANSL2, KAT8, KATNAL2, KCTD10, KHDRBS2, KHK, KIAA1143, KIAA1586, KIF24, KIFC2, KLRG1, KNOP1, KNSTRN, KRIT1, KRR1, KYAT3, L3HYPDH, LAMTOR3, LARP7, LARS1, LAYN, LBR, LBX2, LDAH, LDHC, LEKR1, LEMD3, LGALS8, LGALS9B, LIG3, LIMD1, LIMK2, LIPT1, LNPK, LOC102723407, LONP1, LOXL4, LPIN3, LRCOL1, LRPPRC, LRRC23, LRRC37A, LRRC37A2, LRRC39, LRRCC1, LRRFIP2, LRRIQ3, LY75, LYG1, LYSMD4, LYZ, M6PR, MADD, MAEA, MAEL, MAN2C1, MANEA, MAP1B, MAP1LC3A, MAP2K5, MAP3K10, MAP3K11, MAP3K2, MAP3K3, MAP7, MAPDA, MAPK13, MAPK8, MAPKAPK5, MAPT, MAST2, MASTL, MATN3, MCAM, MCM3AP, MDH1B, MED19, MED20, MED21, MEI1, MERTK, METTL15, METTL18, METTL21A, METTL26, METTL2B, METTL8, MFN1, MGME1, MGMT, MIB1, MICA, MICB, MITD1, MLXIP, MLXIPL, MMEL1, MMUT, MOGS, MPC2, MPHOSPH8, MPHOSPH9, MPV17L, MRE11, MRGPRD, MROH8, MRPL30, MRPL35, MRPL39, MRPS21, MRPS26, MSH3, MSL1, MTAP, MTMR10, MTMR9, MTR, MTRFR, MUC20, MYH7B, MYL4, MYLK2, MYO19, NAAA, NAGA, NAPRT, NAT8, NBPF26, NCKIPSD, NDFIP2, NDUFA10, NDUFA11, NDUFA6, NDUFAF1, NDUFAF4, NDUFAF5, NDUFAF6, NDUFB2, NDUFC2, NDUFS4, NDUFV3, NECAP1, NEK11, NEK4, NEK5, NELFCD, NEU3, NEURL3, NFATC2IP, NFATC3, NFXL1, NICN1, NIPAL4, NIPSNAP1, NIT2, NLRC3, NMB, NME6, NME7, NOC3L, NOL8, NPHS2, NPIPA1, NPIPA5, NPIPB12, NPIPB9, NRBP1, NSA2, NSF, NSL1, NSUN6, NT5DC2, NTNG1, NUCB2, NUDCD3, NUDT13, NUDT17, NUDT19, NUDT2, NUP107, NUP210L, NUP85, NUP93, NUPR2, NUTM2A, NUTM2B, NUTM2D, NUTM2E, NXPE1, OBSCN, OCIAD1, ODF2L, ORMDL1, ORMDL3, OSBP2, OXER1, P2RX4, P3H3, P4HTM, PABPC4, PACRG, PACSIN3, PAPSS1, PAQR6, PARK7, PARP8, PBX3, PCBP3, PCCB, PCDH20, PCGF2, PCM1, PCMT1, PCNX1, PDE11A, PDE8A, PDE8B, PDF, PDHB, PDZD8, PDZK1, PEAK1, PEX5, PEX6, PFDN1, PGAP3, PHACTR4, PHC1, PHF10, PHKG2, PHOSPHO2, PI4KA, PIAS2, PIGV, PIK3R4, PILRA, PILRB, PIP4K2A, PKDREJ, PKHD1L1, PLA2G4B, PLAC9, PLEK2, PLPPR1, PM20D1, PMEL, PNMA2, POC5, POFUT3, POLE3, POLG, POLI, POLM, POLR1A, POLR2D, POLR3G, POM121, POM121C, POMT1, POMZP3, POR, POU5F1, PPA2, PPFIA1, PPFIA2, PPHLN1, PPID, PPIL3, PPM1M, PPP1R13B, PPP1R14B, PPP2R1B, PPWD1, PRELID3A, PREPL, PRH1, PRKAB1, PRKD3, PRMT7, PROC, PROCA1, PROZ, PRPF4, PRPSAP2, PRR13, PRR4, PRSS53, PSMC3, PSMC5, PSMG1, PSMG2, PSORS1C1, PSORS1C2, PTGR2, PTK2, PTPN12, PUS10, PYGB, QRICH1, RAB24, RAB2A, RAB33B, RAB40C, RAD51C, RAD9A, RALGAPA1, RAPGEF3, RAPGEF6, RBM15B, RBM43, RBM6, RDH5, REEP5, RFT1, RFWD3, RFX7, RGPD8, RGS5, RHCE, RHD, RHOT1, RIC8B, RIF1, RIT1, RITA1, RMDN1, RMI2, RNF123, RNF130, RNF5, RNH1, ROS1, RPA3, RPF2, RPL12, RPL13, RPL36AL, RPL9, RPP14, RPS17, RPS18, RPS23, RPS24, RPS26, RRM1, RRN3, RSPH1, RSRC1, RUFY2, RWDD2B, RWDD3, SAAL1, SACK1D, SAV1, SAXO2, SCAPER, SCFD1, SCRN2, SCYL3, SDCCAG8, SEC23B, SEC31B, SELENOF, SEMA6C, SENP7, SERF1A, SERPINC1, SF3B1, SF3B2, SFI1, SFTPD, SFXN2, SHLD2, SHMT1, SIDT2, SIRAL2, SKIC2, SKIC3, SKOR1, SLC13A4, SLC18B1, SLC22A15, SLC22A5, SLC25A15, SLC2A14, SLC2A9, SLC35A5, SLC35E4, SLC38A10, SLC39A10, SLC41A2, SLC41A3, SLC44A3, SLC44A5, SLC5A9, SLC60A2, SLC66A1, SLC68A1, SLC71A2, SLC7A6, SLC7A9, SLC9A8, SLCO4C1, SLIT1, SLMAP, SMC2, SMCO4, SMIM26, SMIM8, SMN2, SMPD2, SMTNL1, SMU1, SNAP29, SNAPC5, SND1, SNRPC, SNRPF, SNTB2, SNUPN, SNX11, SNX16, SNX19, SNX2, SNX21, SNX22, SOHLH2, SP1, SPATA6, SPATA7, SPATC1L, SPDL1, SPDYE12, SPDYE5, SPPL2A, SPSB2, SPTBN1, SPTBN2, SPTBN5, SPTSSB, SRA1, SRR, SSC4D, STAT4, STBD1, STEAP2, STK33, STMP1, STOX1, STRC, STX17, STX1B, STX3, STYXL1, SUCLA2, SUCO, SULT1A1, SULT1A2, SUMF2, SUPT3H, SUPT4H1, SURF1, SURF6, SUSD1, SVBP, SYCE1L, SYNE2, TADA2A, TAP2, TAPBPL, TAS2R10, TAS2R14, TAS2R20, TAS2R4, TAS2R43, TAS2R5, TBKBP1, TBL2, TBX10, TBX18, TCF19, TCTN2, TCTN3, TDRD5, TEN1, TEX14, TEX2, TEX264, TEX9, TGM1, THAP5, THOC5, TIMCC, TIMM10, TIMM23B, TIMM44, TIPIN, TK2, TLCD3A, TLCD5, TMCO6, TMED5, TMED6, TMEM106A, TMEM116, TMEM144, TMEM165, TMEM171, TMEM225B, TMEM231, TMEM232, TMEM245, TMEM50B, TMEM80, TMEM98, TNKS2, TNNI3K, TOGARAM2, TP53INP2, TPGS2, TPRA1, TPRKB, TRAP1, TREX1, TRIM37, TRIM38, TRIM40, TRIM66, TRIM73, TRIOBP, TRIP4, TRMT10A, TRMT61B, TRPC6, TSFM, TSGA10, TSHB, TSPYL1, TTC12, TTC19, TTC21A, TTC27, TTC34, TTLL5, TUBG2, TUFM, TUT4, TVP23B, TXNDC15, TXNDC16, TXNL4A, TYW1, TYW1B, TYW2, UBA7, UBAP1L, UBE2F, UBE3B, UBR4, UBXN2A, UBXN6, UGGT2, UGT1A1, UIMC1, ULK4, UPB1, UPF3A, UPK3B, UPK3BL1, UQCRH, UROD, UROS, USP24, USP36, USP37, UTP15, UTP4, UVSSA, VARS2, VCPKMT, VEZT, VIRMA, VKORC1, VPS13A, VPS29, VPS36, VPS41, VPS8, VSIG10, VSTM2A, VWA2, VWDE, VXN, WAC, WARS2, WASHC3, WBP2NL, WDFY2, WDR27, WDR55, WDR5B, WDR6, WDR73, WDR97, WEE2, WFDC10B, WFDC3, WNT3, XKR9, XPNPEP3, XPO6, XRCC3, XRRA1, XXYLT1, YBEY, YEATS4, YJEFN3, YPEL4, YTHDC2, ZBTB32, ZCRB1, ZFP30, ZFP57, ZFP82, ZFYVE19, ZGRF1, ZIK1, ZMYND12, ZNF112, ZNF117, ZNF165, ZNF181, ZNF197, ZNF208, ZNF211, ZNF223, ZNF248, ZNF25, ZNF254, ZNF257, ZNF266, ZNF273, ZNF302, ZNF311, ZNF322, ZNF337, ZNF33B, ZNF34, ZNF391, ZNF425, ZNF429, ZNF438, ZNF483, ZNF492, ZNF501, ZNF502, ZNF514, ZNF517, ZNF529, ZNF559, ZNF561, ZNF565, ZNF584, ZNF585B, ZNF586, ZNF589, ZNF592, ZNF605, ZNF607, ZNF641, ZNF660, ZNF667, ZNF713, ZNF718, ZNF726, ZNF738, ZNF764, ZNF774, ZNF780A, ZNF786, ZNHIT6, ZP3, ZSCAN12, ZSCAN21, ZSCAN23, ZSCAN26, ZSCAN29, ZSCAN31, ZSCAN9, ZSWIM7
Column: 44320_2025_173_MOESM7_ESM.xlsx-Dataset_EV1-gene_name

Genes (49): AKAP19, ANKS1B, ANO4, ATF1, AXDND1, BTAF1, CCNT2, CFAP157, COA1, DARS1, DAZAP2, FLCN, HIBCH, INPP1, LIMA1, LRGUK, LXN, MCM6, MFSD1, MFSD6, MLF1, MPRIP, MTMR9, NPHS2, NR1H4, PGBD1, PHB2, PIGK, PLCL2, RAB3GAP1, RASD1, RSRC1, SLC35B4, SMARCD1, SPDYE1, TBC1D5, TDRD5, TMEM163, UBE2E3, UBXN4, ULK4, ZKSCAN3, ZKSCAN4, ZNF165, ZRANB3, ZSCAN12, ZSCAN23, ZSCAN26, ZSCAN31
Column: 44320_2025_173_MOESM9_ESM.xlsx-Dataset_EV3-gene

Paper: PMC12953866
